Source: Rummagene, which extracts columns of genes from supplementary tables. Genes are given as human symbols even where the study used another organism, and not in the table's order.

Genes (17): ANO1, SLC12A6, SLC9A1, KCNA6, SIGMAR1, ATP1B2, TCAF2, KCTD12, FXYD6, SLC4A3, ATP2A3, AQP1, KCTD17, CACNA2D1, ATP1B1, FXYD5, COMMD1
Column: 41467_2018_5414_MOESM7_ESM.xlsx-Supplementary_Data_4-Unnamed_1
Caption: for biological function of genes involved in the model are detailed in Supplementary Data **5**  Supplementary Dataset 4

Genes (378): ATP13A5, KCNF1, AQP9, CACNG7, SLC16A14, SLC4A3, BEST3, KCNJ5, KCNH8, ATP6V1B2, SLC26A7, SLC8A3, TCAF1, AQP1, ANO2, CLCN4, SLC4A8, ATP9A, SLCO4A1, AQP10, ATP8B3, ATP8B2, SLC22A2, KCNA4, SLC22A31, LRRC8C, ASIC3, CLCN5, ATP1A3, KCNQ1, CACNA1C, KCNS2, LRRC8E, SLC22A14, KCNK12, KCNK18, KCNJ16, SLC10A3, CACNA1G, ATP6V0C, KCNA7, KCNA10, KCNG4, TPCN2, KCNK7, CLCNKB, SLC22A13, SLC4A4, CACNA1S, CACNG5, ITPR1, ASIC2, CACNA2D1, SCN9A, SLC22A9, SLC22A11, ATP5MGL, ATP2C2, ATP11B, ATP8A2, ASIC4, ATP10B, SCN1B, TCAF2, KCNN4, BEST1, SLC26A8, SLC10A7, ATP13A1, ATP1A2, ATP8B1, KCND3, SLC22A8, CLIC5, KCNH1, AQP4, SLC16A9, ATP6V1E1, SLC16A12, SLC9A8, ANO10, SLCO2A1, SLC26A3, KCNC4, ATP11C, ANO7, ATP5F1D, SLC9B1, ATP5F1C, ATP5MC1, KCNJ10, SCN11A, CACNA2D3, SLCO1A2, CACNB2, SLC26A1, ANO9, MT-ATP8, KCNH3, SCN4A, KCNK13, ATP1B1, ATP6V1F, ATP1B3, ATP8B4, SLC22A7, ATP6V0A2, SLC26A9, CLIC3, AQP6, ATP2B1, CACNA1B, TCIRG1, CACNG1, KCNMA1, ATP6V0D1, CLIC4, SLC12A4, KCNJ1, MT-ATP6, ATP1A1, CLCN3, CACNA1I, CLCN7, ATP2A3, CACNA2D2, SLC12A1, SLC22A25, SLC4A9, SLC10A4, CACNG3, AQP5, CFTR, KCNS3, CLCN1, CACNB3, SLCO3A1, MIP, ATP6V1C2, KCNG1, CACNA2D4, SLC4A2, SLC12A8, SLC26A11, SLC4A11, SLC12A5, KCNH5, SLC16A2, AQP11, ATP5ME, SLC16A8, RYR1, CACNA1D, KCNC3, ATP10D, KCNG3, SLCO6A1, SLCO4C1, KCNK5, KCNJ6, KCNK10, ATP6V1H, KCNB1, KCNK2, SCN4B, CACNA1E, ATP4B, KCNC1, SLC22A16, ATP2A1, SLC8A2, SLC12A7, SLCO1B1, ATP13A3, ATP6V0A1, KCNJ13, KCNH2, ATP6V1B1, SLC22A12, SLC16A5, KCNN3, SLC24A5, SLC24A4, KCNH4, KCNA6, RYR3, SLC10A5, SCN1A, KCNK6, SLC9A9, SLC67A1, ATP7A, ATP6V0B, ATP1B2, KCNJ12, SLC9B2, KCNQ4, SLC16A3, KCNJ4, CACNA1F, SLC16A4, KCNK9, ATP9B, SLC16A1, CLIC1, KCNA3, ATP6V1D, SLC4A7, SCN10A, SLC16A13, ATP5PD, CACNG4, SLC26A4, ATP2B4, CACNG6, CLCNKA, ATP5PO, CACNB4, SLC9A2, SLC22A17, KCNN1, SLCO1B3, AQP12A, KCNJ11, SLC12A9, AQP12B, ATP5MF, ATP6V1C1, KCNC2, SLC16A10, SLC9A5, RYR2, CLIC2, SLC9A3, SLC10A6, KCNN2, SLC22A23, AQP3, SLC26A2, SLCO1C1, KCNT1, ATP6V1G2, SCNN1G, ATP6V1A, ATP5PF, SCN3B, KCNU1, SLC16A6, ATP5MG, ANO6, SLC26A6, SLC9C1, SLC16A11, ATP2B3, KCNJ8, KCNJ14, BSND, SLC12A2, SLC9A6, KCNA2, ATP6V0E1, KCNA1, ATP6V1G3, ATP6V0A4, CACNB1, CLCN6, SLCO5A1, KCNJ2, KCNK1, KCNG2, KCNJ18, ASIC1, ATP4A, KCNT2, SLC22A4, AQP7, SLC4A5, CLIC6, KCNK15, ATP5F1B, SLC4A1, KCNV1, SLC12A3, KCND2, ATP11A, SLC12A6, SLC9A7, ATP1A4, SLCO2B1, SCNN1A, SLC10A2, ANO3, SLC24A1, SCN8A, SLC22A5, SCN3A, LRRC8A, SLC22A24, VDAC2, KCNS1, SCN2B, SLC26A5, ATP13A4, KCNB2, SLC4A10, ATP5MC3, KCNQ3, LRRC8B, AQP8, ATP10A, ATP6V1E2, KCNQ2, ATP8A1, CACNA1H, SLC9C2, VDAC3, SLC8A1, ANO4, SLC8B1, ITPR2, ATP5PB, ASIC5, SLC16A7, ATP7B, KCNH7, SLC9A4, SCNN1D, ATP2C1, SLC10A1, ATP6V0D2, KCNK16, ATP2B2, CACNA1A, ATP5F1A, ANO1, BEST2, LRRC8D, ATP6V1G1, SLC24A3, SCN5A, KCND1, KCNA5, ATP12A, SLC22A3, KCNK17, SLC22A1, KCNK4, CACNG8, SCN2A, KCNK3, TPCN1, KCNH6, ATP5MC2, BEST4, SCNN1B, SLC9A1, AQP2, KCNV2, SLC40A1, ATP2A2, CACNG2, KCNQ5, ANO8, ATP6V0E2, CLCN2, KCNJ9, ITPR3, SLC24A2, SLC22A6, ANO5, NALCN, ATP13A2, SLC22A15, ATP5F1E, KCNJ3, SLC22A10, VDAC1, KCNJ15
Column: 41467_2018_5414_MOESM4_ESM.xlsx-Supplementary_Data_1-Unnamed_1
Caption: found that we were able to classify cells labelled as cancer/non-cancer with very high accuracy—98.9**2**  Supplementary Dataset 1

Genes (88): SLCO1B1, ATP6V0D2, SLCO5A1, ASIC5, ATP13A2, SLC22A23, SLC8A1, BEST1, SLCO4A1, RYR2, ATP1A4, KCNF1, KCNJ6, SLC26A4, ATP5F1B, SCN4A, SLC9C1, SLC22A4, SLC16A9, AQP1, KCNA1, BEST2, ATP7A, KCNH2, SLC9C2, ATP13A1, SCNN1A, ATP10A, CACNB3, KCNC4, SCN11A, SLC9A2, ANO10, SLC4A5, AQP7, ATP12A, ASIC1, BSND, ATP7B, KCNG1, KCNQ3, SLC40A1, SLC9A3, SLCO3A1, SLC9B2, ANO4, CACNA1E, LRRC8A, BEST3, SLCO1B3, ATP1B1, AQP12B, SLC8B1, NALCN, LRRC8D, SLC10A7, ANO6, SCN5A, BEST4, CACNB1, ASIC3, ATP1A2, SLC9B1, ATP2A1, ATP6V0B, CACNA1B, ATP5MC1, KCNA4, SLC4A7, SLC22A14, KCNMA1, SLC26A5, ATP5MGL, CACNG1, SLCO1A2, MT-ATP8, ATP6V1D, SLC22A5, CLIC6, AQP6, SLCO1C1, ASIC4, ATP1A3, KCNC3, SLC22A13, SLCO2B1, ATP2C1, AQP12A
Column: 41467_2018_5414_MOESM4_ESM.xlsx-Supplementary_Data_1-Unnamed_3
Caption: found that we were able to classify cells labelled as cancer/non-cancer with very high accuracy—98.9**2**  Supplementary Dataset 1

Paper: PMC6070494
